Paper: PMC10592731
Source: Rummagene, which extracts columns of genes from supplementary tables. Genes are given as human symbols even where the study used another organism, and not in the table's order.

Column: media-7.xlsx-Table_S6-HGNC_Symbol
Caption: to human orthologs and a pathway was considered significantly enriched with an FDR <0.05 (**Table S7**)
Genes (1045): TINCR, RASA1, ZNF610, HDHD3, SEC22A, UEVLD, NDUFS8, AMOT, POGLUT3, MZB1, CHD4, PRIMA1, SLC66A3, KY, RAB34, SLC18A1, TLCD1, SUPT20H, TMEM263, SCYL3, TGFB2, ADAMTSL3, LLGL2, TP53INP2, POMC, NPW, TELO2, CTNNA3, CLN6, OGDH, RILPL1, CAV1, FBXO28, SMG5, ACOT4, CMTM5, BNIP3L, NIT2, TSTD2, STYXL1, DBNDD2, CACNG5, ADPRH, HIBCH, CETN2, PSMD10, NAA60, GGH, GJC2, ASIC3, NANP, DEDD2, LRRC66, HMGCL, CLUH, GAS6, FLRT1, MYEF2, RBM44, POLRMT, PPT1, PMP2, PNLDC1, IDNK, SRP19, ZNF30, ATG16L2, API5, GUCD1, C9orf152, MOB3B, BNIP2, ERICH3, ESAM, OTX2, CLCN7, AIRE, C5orf22, HNRNPDL, ARSA, PLEKHF1, CIDEA, ANAPC4, ICAM1, TCAF2, ZCCHC3, PPP1R16B, ISL1, TMEM62, CBX7, ZNF782, KCNK17, SLC6A12, EIF4EBP2, CFAP298, TRIM41, CLDN10, GPBAR1, TIPIN, MANBA, AIF1L, CHADL, ACOT9, TMPRSS2, CPVL, NOP14, CMTM7, ADAMTS4, ANKS4B, FERMT1, GOLT1B, SAT2, SNRNP48, ANKRD31, MBD3, TASOR, ADAT1, THOC1, RBP7, ADRB1, ZBTB14, SRSF7, FKRP, APOO, CENPW, CYP2B6, CCDC163, FANCG, KLKB1, SS18L2, HMSD, ASPSCR1, CORO2B, WDR6, GPAA1, ALOX15, ZNF140, GNRH1, INSYN1, TMEM242, TRMT5, MFSD8, RPS11, ZNF225, UPF3A, ZNF500, EFCAB13, CD300C, STX2, MRPL55, CCDC191, ADCK1, WBP4, PUS7, RINL, COX4I1, CCS, METTL25B, CTTNBP2NL, GRM6, LRRFIP1, DGCR2, MYH14, NLRP14, SUMO1, FBP2, FAM222A, SNRNP35, GADL1, PNN, FREM1, GARIN1A, ZNF444, DYNLL2, LRRC55, TSTD1, ZNF687, SMIM5, HLA-DOA, ROM1, ANLN, SLC25A11, ECHDC2, ERCC2, RETSAT, SPATA20, POLB, TM2D3, SLC43A1, YPEL2, CA14, ZBTB25, VEPH1, DOK3, TP53I3, CFAP263, IRX2, PHF23, PLAAT3, GLYATL1, RAB33B, ALDH16A1, CLMB, NACC2, TSR2, ALKBH5, PRKX, CCDC181, TMPRSS9, ENPP3, RAB20, ZFP57, MAVS, POPDC2, PDK1, RASL10B, OGFOD1, ADORA2A, ATF2, PPP1CA, LY6K, MTERF2, NDUFAF5, DSG4, CRLF1, IMPG2, TRAPPC2, INHA, FBXO24, LIMD1, UBE2Q2, CHRAC1, PWWP2B, THEM6, CDK3, SLC18B1, FAM178B, COPS4, SNX8, TDRD12, CRYL1, ERI2, CRYZL1, LYRM1, ZDHHC13, COX11, CDK6, XRN1, DCLRE1C, CIRSR, ENPEP, NRIP2, TSC22D4, RTKN, TTYH1, TTYH2, COPG2, GAMT, NME5, CCL24, MSL3, RELT, RSRP1, SEPTIN1, ZDHHC15, ACO2, BRMS1, TKFC, GUCY2D, HNRNPA2B1, SPATA22, NUP54, FAM3C, RBM20, FAAH2, NEDD9, OASL, LDLRAP1, CRYBA1, SEC16B, LRRC40, SERPINF2, MYBPC2, QTRT2, FAM53B, KLK6, RARS1, CENPB, TARS3, PPCDC, TFAM, MPP2, NKX2-1, RXRG, TAPT1, NT5DC1, NAF1, DSCAML1, TPPP, JAM2, TSLIG2, HAGHL, CCNA2, UBA6, HLA-DMA, CBY3, POLM, ZNF14, KCNK3, HSPB6, RNF2, EPN1, DBF4, ITGA11, RHBDL3, PRSS21, UQCRQ, TMCO1, ATG4A, CHAD, ZNF251, ZUP1, ZCWPW2, IQGAP3, FAM228A, IL17RA, TNFRSF6B, SYPL2, POLD1, LOXL4, PDLIM2, TANGO2, KCTD11, PPP2R5D, GPR88, GEN1, TASP1, ABHD12, CPS1, LINS1, AP1S2, SGO2, XKR8, SNRPB2, RAVER2, IFT80, CCDC77, GAA, ZCCHC8, TMX4, PRRC1, TICAM2, RCBTB2, FBXW5, PDE4D, NOP53, ADISSP, NUP42, PDE6G, KIN, ZNF75D, LIPT1, PSMD14, NPRL3, CRYGD, RNASEH2C, CIROZ, COMMD5, TTC27, RXYLT1, ZFP82, TFDP2, OSBPL3, RHBDD1, TMEM250, KIAA1755, MRPL39, VRK2, GABPB2, COX7A1, CD22, ZNF599, CCNH, DEXI, C12orf42, RAD52, ADCY9, MMP9, DCT, PEF1, ACER2, SYNJ2, LYPLA2, ATP1B3, NDUFS7, GPAT2, MCM2, TIA1, PTPN13, LRMDA, TRIM13, SLC13A5, FANCD2, TFE3, CIAO3, POLK, SOS1, EPC1, HDAC11, RALA, COPE, APBB1IP, MTSS2, CDH24, TOPBP1, TEX15, SETMAR, TSNAX, ERICH1, SLC16A14, KATNBL1, IK, HNRNPH1, FIZ1, SH3TC2, ZNF415, MUC13, ITGA9, SYNC, ZNF335, INAVA, ERFL, P3H1, RASA2, DPY30, NACC1, ALPK2, GTF2B, OXR1, KATNA1, ZNF385A, SNX29, KLF15, FSAF1, ODF2L, MVB12B, KLK1, NIPAL4, RPF1, ANKEF1, NAA16, OXTR, LPAR1, MALL, IDH2, GJB1, ANKRD62, NT5C3B, FGF6, APLN, AP3M1, CCNJ, NECTIN3, HIP1, PPARG, DDRGK1, CD163L1, SLC25A6, TXLNA, SLC66A1, NQO1, PIH1D1, EHD3, DHRS7B, ECI1, SNX14, GET1, QRSL1, IRAG1, THAP5, DYNC1I2, TRAPPC3L, METRN, ZNF37A, DDX54, GNG7, MLST8, FOLH1, ANAPC15, ZNF566, NIPSNAP3B, SCG3, COA5, ANKRD10, TERF1, XPA, RAD18, SPINDOC, PLEKHH3, CFAP74, CLCA1, UFL1, COX20, AEN, ASPNAT, RUFY2, PGGHG, TTC13, LAMB1, LAMTOR1, AP3S1, NDUFS6, HMCES, GNAI1, CHLSN, TRIM35, NALF2, CARNS1, LEUTX, STX7, FUT1, C12orf56, SFXN3, ATP6AP2, DYNC2I1, SYNDIG1L, MIER2, CA13, CXCL12, MED11, REXO5, NRP1, COPZ2, GALNS, IZUMO2, ZNF79, TGS1, TMEM225B, CHD1L, TMC6, PROP1, ZNF707, CHEK1, FAH, ZNF461, HSD17B11, NUDT19, FABP7, CAPRIN2, RPS9, ZNF677, ISM1, ELK4, FBXO36, ZFAND4, NLRX1, D2HGDH, ZNF20, WFS1, TFEB, ZNF248, DNAJC3, PPP1R1B, TEF, ANXA11, CYTIP, HMGB1, TMEM17, ZNF786, UQCC3, PDPK1, IFT27, PPIL3, POLD2, CHAC2, H1-10, YIF1B, PDK2, MAST4, SLFN5, TSPAN4, SLC39A11, ZAP70, HHIP, ANGEL2, RIPK1, IFT20, PAQR6, FGGY, SACK1H, PEX3, DRC4, ZNF480, PTPA, NPC1L1, MRPS31, ACSM4, PARP2, RBM45, PJVK, MPHOSPH10, RSAD2, BSPRY, JOSD2, TLE6, TDRD3, PATL2, SPTSSA, KCTD20, PIK3R5, SACM1L, SRSF12, INAFM2, ZNF708, TTLL10, ADAT2, SAMD9, ZNF628, CSRP2, NATD1, CCDC59, HLA-F, ZNF396, ERMARD, DHH, BBOF1, TMC4, ZFYVE21, CNFN, SDHB, HSD3B7, NFIL3, ZNF254, BCAS2, RASD2, PPP6R1, GK, EHD2, HGD, SATL1, NAALAD2, CYP3A43, RYK, MYL7, FIS1, TCEAL9, LUC7L3, CACNA1F, HHLA2, PABPC3, ZNF665, HSPA5, SNRNP25, CEP57L1, GHDC, CCNT2, IL4I1, HJURP, JRKL, ST14, ZNF841, ITPK1, SUPT4H1, ADGRG6, ELMOD3, PPP1R3F, AKR1C8, PRPF18, SLC6A16, MPG, ATP6V0A4, C1orf122, MAP2K3, PGBD1, NUDT5, KLK15, RPS6KA4, FGF7, EME2, CD163, ZNF470, KIRREL3, PRRC2A, ZNF213, C18orf63, GBX2, SLC19A1, PPFIBP1, DELE1, CFAP418, PERM1, HTATIP2, CDC42EP1, TRNT1, MRPL17, ZNF174, DHDH, SDSL, RNF146, CBX5, TMEM86A, C19orf44, FA2H, WIPF3, EFCAB7, ACCS, SLC39A6, TMEM14A, CBL, TMEM128, ZC3H8, TIGD5, PAH, IQANK1, ARHGAP36, SCG5, ERMAP, MXD4, LYRM7, GALNT6, KLRC1, ST18, RCAN3, FABP5, LTO1, HEMK2, CD300LD, MVK, IRX1, USP44, POLR2E, NR1H2, POLI, AP2A1, DENND4B, C10orf90, ZNF787, MTERF1, OAT, MYO3A, DDX52, SPATC1L, TRPM2, TAS1R1, ADAM8, PYGB, FIRRM, CCDC122, HPSE2, SMPD4, ADGRG7, OPALIN, ZNF136, PRPF39, LTC4S, TMEM68, SLX9, TOM1, RNF26, SLCO4A1, PLPP2, CRADD, TMEM201, ZNF670, IL1RAP, EXT1, CBX1, CAV2, RITA1, SCTR, GAL3ST1, AKAP1, ALDH8A1, OSCAR, LRRC3B, HAVCR2, POLR3F, OVGP1, PPA1, OTUD5, TOP1MT, USP33, ITIH1, TNIP3, ASB18, PGRMC2, ALDH4A1, PTX4, SHD, ALAD, OCIAD2, PEA15, CARD14, NGFR, WFIKKN1, MRPL54, MSLN, STAM, SVBP, PAIP2B, PTPN7, USF2, HNRNPH3, DNASE1L1, FUOM, ZSCAN10, PRDM10, SIAH1, INTS4, RHOBTB1, WDR54, RABL6, SANBR, TM9SF2, CHST3, CATSPERZ, P2RX3, EEIG1, DENND11, NAIP, HDGF, DPM1, CFAP97, SEPTIN14, RWDD2B, KCNG2, IL17D, NRBF2, FBXO2, LRRIQ4, CPT1C, RIOK1, HTRA3, MAP4K3, ZNF829, SIRT4, TTC32, HOXD1, HMGN3, MYCT1, CARS2, ODAD3, RAB39A, CRYBB2, SIPA1, BCR, TRAPPC6B, PLD6, NUDT1, ATG4C, TRIM7, BEND3, BRME1, B3GNT3, SVOPL, LHPP, SLC9C2, TSEN34, MED28, SEPTIN4, TMEM278, ADAD2, STAC3, TMEM209, TRAPPC1, ATP8B3, ATG5, LHX8, PPARGC1B, SPAG1, DEPDC1B, NUDT9, BATF2, PACS2, P2RY6, JRK, MMUT, EIF3J, YAE1, CIMIP2C, RARRES1, GLRX2, XKR5, ATG10, COLGALT2, LRRC19, RIN3, PNPO, FBXL14, KMT5C, SUN2, ERFE, EFHD1, C17orf113, LRCH2, TECPR2, PTPN18, SRR, VHL, TLE2, CCDC66, ZNF431, CCT6B, CYP3A4, CLCC1, TBC1D2, RAB7B, LRRC56, CLDND2, SNAPC2, SLC52A2, POMP, PEX11G, CALCB, SH3BGRL3, C19orf25, DYRK1B, ROGDI, STK32C, CABP7, RASL11A, PIGB, ZNF846, ZNF33A, GNA12, WDR91, ETFBKMT, CPT1B, NARS2, TCP1, ZBTB7B, ABI3, PYGO2, UGGT2, PATE2, HRH3, ZNF534, AMBN, NPAT, TK2, SHISA5, CYP1A1, ACY3, FANCC, PFKFB1, MED21, NDUFA2, ZMAT3, LZTFL1, CRELD2, VTCN1, EIF1AD, RPL35, GP6, MYOC, KCTD14, PLA2G12A, MRPL10, DAPK2, CCDC97, ONECUT1, OGT, PLEK, SEZ6L, TMEM141, CYB5D2, ZNF689, EFHD2, VMA22, ATXN1L, CUEDC1, NUCB2, ZNF471, ATG13, PSD4, SRARP, CDC25A, SALL2, CEP290, KLF6, PRXL2A, CCL25, RRP15, TARS2, ZSCAN18, RMND1, POMGNT2, ILRUN, TRIM52, RPL37, RAB1B, SIK3, C18orf21, MMP21, ZNF358, OR2M4, LHX1, ZBTB22, RRP7A, DUSP15, RND2, GSDME, RPUSD3, EDRF1, CKAP2L, MOG, SOST, ZNF135, SCN4B, CLCNKB, CD4, PDE6B, ELAVL4, EGLN2, COMMD3, NUP107, TMEM95, NSUN7, TRIM56, ERP29, ARMC9, KMT5B, NPHP4, GTF2H4, ACTMAP, ZNF23, REM1, CILP, NTN1, TMPRSS5, ZFP69B, ZNF230, MAL, HDX, CALCOCO1, TOMM20L, BACE1, KCTD21, SSH1, YTHDC2, CWH43, VCF2, ZNF33B, CCDC18, ENOX2

Column: media-6.xlsx-Table_S5-Upstream_Regulators
Genes (832): ACLY, CD28, HASPIN, RPS20, RPL22, ALKBH5, ACSS2, ABI1, SRSF1, DHX8, AFAP1, KLF15, ILF3, FGF2, CAMLG, RLIM, GAST, ERMN, NUS1, CACNA2D2, EDNRA, HUWE1, ZBTB7C, GTF2I, PKM, POU3F2, NPSR1, EGFR, SPTBN2, MYADM, KPNB1, DIS3L2, LEP, MBNL2, MMP3, CUL9, EEF1A1, RICTOR, MTOR, THEM6, SNAI1, CSDE1, KL, CTBP2, MAPT, MAOB, SERPINB5, LIF, CLCNKB, PC, DRD1, SOX9, PDPK1, POU4F1, BBC3, AQP7, FOXA1, AGT, TYMS, CALCA, HDAC7, FOXG1, ELOVL2, MXD3, JADE1, ERF, INHBE, MITF, MAP2K7, NCAM1, SURF4, EZH2, CYFIP1, DDX5, DOCK1, ZBTB8A, RPL11, CNOT9, CTNNB1, TSG101, NFYA, HAVCR1, CDKN1B, LYL1, XBP1, RUNX3, PSMD6, HSD17B4, HOXB4, TWF2, SIM2, SLC17A7, MBOAT7, F10, COL10A1, ACOX1, ULK1, OBP2B, TP53, TP73, PTGES, ACACB, LONP1, SMAD7, H2BC17, MLLT3, TNF, CDKN2A, LAMC1, KDM3B, STK24, RETN, LIN28A, BRD2, MRTFA, EIF6, BARHL2, ARG1, DEAF1, PTBP1, FGF7, MDM4, GRM3, APOM, GNL2, FANCD2, IGFBP3, NET1, MASTL, NFIC, PSEN1, CBFA2T3, ENSA, NACC1, WBP2, CAPRIN1, VTI1B, GDNF, TLE3, TSC2, CTCFL, POU3F1, CST5, TFDP2, KCND2, ESRRA, NEUROD6, DYSF, PSMD7, NGF, DNASE1L3, FGFR1, KLF3, PLN, AMPH, ECM1, CPT1B, VLDLR, LIN28B, USP28, FEZF2, SORL1, GATA1, WT1, INS, GPR174, KCNT1, GRN, ARMC10, HEPH, MESP2, SOX6, PEX5L, GH1, PPARG, TMPO, DNMT3A, PPDPF, SEC24A, GPSM1, IL3, ELL, VPS18, HLX, JUP, FOXO3, RFX1, FEV, MAGT1, FSHB, TAMALIN, TGFB1, FOXQ1, PDE3A, CYB5R4, AR, ETF1, CDH1, CCNI, RAP1GDS1, NR3C1, PIN1, OMP, REL, SETBP1, SMAD3, PGR, GPER1, LMNB1, CNTNAP2, ZNF207, PPARA, CDC14A, TRIM31, TP63, RGS19, PNN, SSBP2, INHBA, DDX17, HIC1, BCKDK, CDC45, ROR1, MIEF2, TWIST1, NME1, AKIRIN2, DLX1, MAPK9, TNR, CXXC1, ERN1, PALMD, BMP7, PPP2R3A, CTNNBIP1, PDE8A, MAP2K2, NUPR1, SIN3B, SBDS, SAG, TFAP4, TMEM106C, GNAS, RNF130, MYOD1, NSMCE3, EIF2B5, ADRA1D, PTK7, GADD45G, IREB2, SLC2A3, CCND2, CGA, FAAH, INPP5F, DSG2, ATF4, TH, LIPE, TGFBRAP1, HSPA5, SIN3A, SLC6A12, HDAC3, NSD2, MTBP, INHA, IKBKB, SOX10, PTEN, KIF15, TGFB3, FOXO4, NSUN6, MAP3K1, CERS3, CX3CL1, P2RY2, KIF26A, PTPRR, MFSD2A, KDM4B, SMYD1, ZNF148, GLB1, CBX2, SMAD2, ATP5IF1, NR1D1, IPMK, HTT, PREX1, PCYT1A, DAB2IP, HMGA1, SPP1, BARX1, MAPK3, MAP2K5, SLC8A1, PITX2, TGIF2, CWH43, MAP1B, PRDM4, ZNF613, SIX1, EDN1, ADRA1B, F2RL3, LEPR, C1orf35, BRD4, ILK, IPO7, LY6H, EGF, IDH2, GTF2H4, SSRP1, SEMA7A, HMG20A, SFPQ, BCAP31, BPHL, ATF6B, PBX1, S100P, CLPP, TCF4, MXD4, ZSCAN18, PRPF19, FDFT1, KLB, CDK19, ADRA1A, NR2E1, SUPT5H, SOD1, EGR3, BPIFB1, GAS2L3, PFDN4, HDAC5, NEUROG1, CNBP, FGF19, NFE2L2, SCAP, CABLES1, SAV1, RAE1, PNO1, RELN, S100A8, LMNA, MTA3, CYP7A1, ZBTB33, SLC27A6, MNT, GLDC, PLSCR1, INSIG1, RAC2, CSF3, CAV1, MAX, NANOG, CREB3L2, KMT2A, NAB2, DOT1L, FMR1, LGR4, PTP4A3, STK11, RTN4, AHNAK, RFX2, S100A11, SPEG, MYCBP, PUM1, PRKAG3, ADARB2, TEAD1, CAMK4, SLITRK5, IGF2, PTPA, PAX3, VCP, CERS2, NOP2, MCRS1, NUMBL, LRRC4, EN1, COPS8, MBD3, VEGFA, MPZ, ERBB2, H1-6, PSMA2, SF1, PDGFB, ATN1, EGR1, SP100, PPARD, RBM20, UBE2E1, PSMD9, KDM5B, CCND1, RASSF1, ELOVL5, TCF20, GLDN, ASS1, KCNJ2, MAP4K4, GFER, MYOC, PPP3CA, IL5, PURA, HDAC1, PRMT1, PPARGC1A, ITGB8, NRXN2, LGALS1, FANCA, PRPF31, PSMD10, APP, LARP1, PMM2, ANAPC1, PRAME, IL15, ZNF217, IL9, GPS2, BARX2, FERMT2, ATP7A, CHD8, CSF1, MTDH, SALL4, KDELR1, JARID2, XPO7, YARS2, ZBTB5, TLE1, ASCL1, GLI1, STIM1, ATOH7, F2, SPTBN4, NDP, ELF5, SOX2, DSCAML1, MYOCD, CLOCK, UCP1, SEL1L, CTH, BRD7, FBXL16, PSME3, SAFB2, PROM1, POU2F2, NSUN2, MLXIPL, YAP1, HDAC4, ELOA, APOE, PRKCG, IGF1, SIGLEC8, INSIG2, DAG1, NPM1, PTN, NEUROD2, MECP2, TOR1A, PDZK1IP1, NTRK2, UCHL1, MTM1, KLF6, ETS1, MBTPS1, KRT5, BRAF, CAB39L, FARP2, SGPP2, PRDM2, TLX3, BDNF, JUN, HNRNPA2B1, RASSF5, CRTC2, CREM, ERBB3, DMD, MYL2, OSM, NPC1, TRAF7, E2F4, MAPK7, HIF1A, HOXA10, SPRY1, ADAM17, USP1, GPR148, CSF1R, CREB1, CALR, PAXIP1, SPTBN1, WSB1, ALB, ROCK1, SH3TC2, MXD1, SPRY2, TRIM21, UBL5, EHMT2, CHAF1A, EGR2, ZFHX3, DUOXA1, CHRM2, YY1, PIWIL2, TDG, ZC3H13, CD24, DCC, ZBTB1, ARRB1, FUS, PIGG, EIF3M, NR3C2, SCML2, ZYX, IL2, GSTO1, TNFRSF8, EIF2AK4, NFU1, DSCAM, ADORA2A, ACACA, NKX3-1, PRKAA1, NLGN1, NRG1, OGT, HMGXB4, GLIPR1, PDX1, RBBP8, LMTK3, PAX7, PPP2R5E, GMEB2, CCN1, CCNH, SRF, CTBP1, AKT1, RHO, HNF4A, PSEN2, HRAS, NFKBIA, EPO, C9orf72, SUZ12, MYCT1, SLC17A6, CUEDC2, ING3, PSMC4, PLAC8, SP110, NPR1, ANGPT2, GRIN3A, COL4A3, WNT3A, CDK5, RAF1, METTL14, DNMT3B, ABCC10, S100A9, SCD5, ADCYAP1, EIF3E, WFDC1, RRP1B, ARHGEF25, TFPI2, SREBF1, TNC, RPL21, ERVW-1, CTSG, RAD9A, ALS2, RHOC, PTP4A1, ACVR1, ECT2, CDC14B, OPHN1, CHL1, BFAR, RNF5, ONECUT1, NEUROG3, OLIG1, MYCL, CSF2RA, ZMPSTE24, KAT2A, EHHADH, PIM1, TARDBP, DCX, POLR3G, ALDH2, MEF2C, ERN2, CD38, PLAUR, EIF2B3, POLG, TOPORS, PKD1, USF1, PML, BACE1, NOCT, SAFB, RHOU, NGEF, RIC8A, FUBP1, APOL6, HMG20B, KDM1A, FXYD1, RHOBTB2, CERS5, TFRC, RAB22A, GNB2, ERG, ABI2, RASGRP2, NUBPL, MDM2, INSR, ARHGAP29, E2F1, FOS, ZEB1, FBXW7, GNAQ, LMO7, TRAPPC1, ESR1, SUPT16H, SP1, GNRH1, SH3KBP1, TPPP2, WNK3, RBMS1, DDX25, TGS1, BMPR2, NRCAM, MYCN, DSTYK, GNG13, TEAD4, ETV5, MYRF, EOMES, DDX3X, PLP1, APEX1, MMP12, SMO, SH3GL1, PRL, HOXA4, CDH5, RCOR2, KRAS, NKX2-1, SGK1, ATG5, AHI1, CLDN10, CLDN6, KIF3A, BCAR1, SKP2, CHGB, ELAVL4, FLI1, B3GAT2, SNCA, CRBN, REEP5, HECTD2, NF1, RPTOR, EIF2AK3, PIAS1, MESP1, PPP5C, RAD21, HSF1, TAL1, MKNK1, CEBPB, EPHA2, GABBR2, COPS5, SNAI2, ESR2, BHLHE40, ACVR2B, INTS11, CYP3A4, STXBP3, C9, GFAP, OVOL2, CDT1, HSPA9, PCGF2, MYC, JAK2, AMBRA1, CLSTN1, NELFB, OXT, NFASC, ATP7B, SKI, CPE, MAP2K1, GDF2, RFX3, RNF139, SIRT6, RPL37, VAMP8, MRTFB, KAT5, MYBL2, SMAP2, ZHX2, CHRM1, DGAT2, TCF7L2, FOLR1, H4C16, UQCC3, MAP3K12, PAX4, HGF, SMC3, IRS1, SLC25A12, QKI, IFITM1, USP49, CTU1, HNRNPH1, E2F5, DGCR8, FKBPL, PPARGC1B, SERPINA6, REST, OGA, RHEB, ACKR3, CIP2A, POLR2A, CERS4, PDLIM2, IAPP, RBMS3, PRKN, IDH1, SPOP, ELAVL3, PELP1, PRKAA2, RGCC

Column: media-3.xlsx-S2A_Heatmap-HGNC_Symbol
Caption: of ZikV-related transcriptional changes occurred in the deep white matter (Fig. 1d–e, Fig. S2a–b, **Tables S3**)
Genes (1232): SNCB, SYVN1, BRPF3, TRA2B, ITGB1, RPL27, UBE2A, MAP7, CTDSP2, CBX5, SS18L2, C17orf100, SND1, RABAC1, FAM171A2, NFASC, CSRP1, DOK5, CERS2, COG3, HINFP, CCNG2, LYPLA1, FUNDC2, SH3GL1, ABHD17B, KAT2B, CHL1, SOX3, CTNNA2, TMEFF1, RGS11, BCAR1, SLC12A2, CNP, RRP1, GUK1, C1orf216, CDK14, VPS13C, SMAD2, LONP1, STIP1, CD63, B4GALT5, ANK2, CHRFAM7A, TIPRL, IVD, PGRMC1, PAM, PIK3R2, STMN2, MTCL3, RPL18, ANXA7, TUBB, EDF1, VAMP5, IKBKB, KRTAP10-10, CHSY3, MCOLN1, DIAPH1, ZNF567, ARHGAP26, GUCY1A2, NECAB3, CEP83, SALL1, NSG1, LANCL1, RAD23A, ZFAND3, HSPA5, TUBA1C, CTDNEP1, SGK1, SCD5, STRADA, VGF, SEMA3A, XRN2, PXMP2, RCAN1, NDFIP2, HNRNPA0, RPH3A, HDAC2, SEMA3G, SDF4, IFI6, DYNLL1, FAM234A, AUH, ADAP1, EML1, DNM1, PDHX, TIMM17B, MAP7D1, PHC2, RPL14, UBA3, PIP4K2C, RNF146, STK40, DBN1, GATA4, CLDN11, HSPA2, YAF2, ERGIC1, DNAJC16, TBR1, PSMD12, DFFA, FARP1, CTDSPL2, GTF3A, HINT2, CCNY, LMBRD1, BSG, GRIA2, PFKL, STAT3, GUCY1B1, KCNJ9, FYN, SEC23A, NUBP2, KIF1A, CST3, PPP1R14B, UBE2K, TSC22D4, NPM1, HSD17B1, DPYSL5, FYTTD1, KCNF1, OLIG2, ABLIM1, SIRT6, PCM1, KCNAB1, TTC38, RPS2, ZCCHC14, RNASET2, PPM1B, FMN2, FOXL2NB, SIRPA, CXCL14, KLHL27, SP2, RNF181, JUNB, HNRNPU, ADAM22, MAPK9, NRXN3, MEIS2, ZNRF1, DYNC2I1, TENM2, CCZ1, CNTFR, NAV1, SNRPD3, PLLP, TNIK, PRMT2, NENF, OFD1, ZDHHC22, SIX1, PAFAH1B3, LHFPL3, MGLL, OLA1, PRIMA1, PGP, RNF41, GRAP2, SLC35E3, C1orf159, ARMC7, DIRAS2, VXN, TM6SF1, COPRS, RAB5B, SELENOW, EPHX1, GIPC1, SREBF2, THSD7A, OTUD3, MOG, ANKRD12, MMD2, VPS4A, PSMD5, LAMP1, FDPS, DUOXA1, RPL5, SYN2, NOL4L, FTO, TMEM59, TYRO3, ITPK1, CRADD, NR2F6, TTC9, ANKRD29, MARCKSL1, CBLN2, MAP3K4, ESRRG, HYCC1, RBM24, FUBP1, H3-3A, CNIH2, EIF3L, PRKAR1B, SCD, RPL26, GPRIN1, DNAJC15, CD9, DDRGK1, CT47B1, MRGPRE, ACAP3, CCNI, LDHA, SEC24A, NUCKS1, CELF3, ABCA2, GRB2, RPL41, XYLT1, RAB11A, MYT1L, TMBIM6, MAPT, BACH2, TSPAN3, MALRD1, TNKS2, MAPK3, RPS3, RELL2, CIMAP1D, COA1, SLC71A1, CTNNBL1, PRDX1, DIO3, SKA2, MKNK2, EFR3A, ZC2HC1A, NACAD, PHC3, PTPRD, CNPPD1, ELOVL1, PRPF31, KCNK10, SLC24A3, KCNA2, HLA-DRB1, CSMD2, TMEM145, RAVER1, SUGP2, PACRGL, SYBU, ALMS1, SYT4, VTI1B, XKR4, LRTM2, SLBP, MEAF6, FAIM2, RPS4X, PDZD11, ZNF704, NFIB, PAQR6, RAC3, EIF4G2, ARHGDIA, FSD1, BCAS1, DAAM1, NPTX2, ZNF250, LSM4, CMTM5, NCOA6, CEP89, TTC17, CD2BP2, RIMBP2, PADI2, MMP21, EXTL1, H2BC4, FRMD4A, NDUFS3, PABPC4, MADD, IVNS1ABP, MTCL2, HUWE1, IFFO2, MBP, STX8, MRPL4, GLRB, GADD45GIP1, EPB41L3, RAB33A, DYNC1I2, PLPPR2, ETV5, PABPC1, UBA2, COL11A2, GABARAP, MDM4, SNX9, FKBP4, RPS26, SORCS1, RBMS2, PTMA, HMGB2, USP17L17, PPIP5K2, CHCHD10, TOP2B, TPI1, KCNIP3, VPS28, TRIM37, PACS2, TSPAN14, RILPL1, NDST1, CIRBP, KLHL26, CENPB, FAM163B, GRIN2B, BACE1, GLYR1, UROD, MLST8, KCNK12, KYAT1, RAP2A, ANKRD34A, NOL12, SVIP, KCNA6, TSHZ1, RALGDS, KCNC3, SERINC1, ATF6, RAVER2, DLG5, CCN3, SPTAN1, INA, PDRG1, SEPTIN4, FNBP1L, GNAQ, KAT7, S100A1, CDH13, CFL1, PABPC3, PKIG, GRP, BHLHE22, CPLX1, SHISA4, DMAC2, FGF13, B3GALNT1, NDUFA12, CCND2, POU6F2, MRPL3, CFDP1, PHYHIP, KIR3DL1, THY1, INTS6, FMNL2, FGFR1OP2, ZNF43, FNTA, GJC1, DRAXIN, R3HDM4, TPM4, CADM3, KCNK1, NR2F1, EIF2S2, TIPIN, RGS4, PTPRZ1, PLBD2, PAQR4, PI4KA, CAP2, PWWP2B, MCAM, SLC17A7, RPL18A, C1orf122, PCDH19, SCN3A, MARCKS, CPLX2, RUNX1T1, RHOBTB3, TUBB3, ELMOD1, PNO1, UQCC1, DEAF1, ANKS1B, SESN3, STARD7, SYT13, TBCA, HSPA12A, FRY, PHF24, VCP, MICAL3, MACO1, OMG, LATS1, CAPNS1, CCDC184, CIT, MID1IP1, LMNA, YBX1, ARHGAP33, PPP1R7, GRM1, YWHAE, CCNYL1, MOB1A, CRBN, CXorf38, SCYL2, TPM3, DLGAP1, SLC18A2, SMNDC1, AP1S2, POU3F3, SPCS3, SDC2, TMA7, MIF, INF2, LCE3A, HSPA9, TUBA4A, UPK3BL1, MAST1, SRGAP3, IDH2, TRIO, ZNF787, PTPN23, DYNC1H1, RPL28, CHD2, RPL37, WDR6, MOBP, MAST2, COX5A, CDK18, SULT4A1, RBM17, SPON1, TTLL1, FCHO1, ODC1, CACNG4, CYB5D1, C12orf76, TCP11L2, MPPED1, LHPP, ABHD17A, DDX47, AGBL5, SLC5A10, VPS16, CRTC1, FBXO32, HNRNPA2B1, CACNB4, LMTK1, MDH1, SCN1B, KLHL1, NAPB, SMS, EDIL3, ZNF236, STRN, NASP, SNX17, HIPK2, SNPH, SNX7, TOGARAM1, SPRED1, FA2H, FRA10AC1, IGSF3, ADGRB2, DENND6A, ILF3, PRMT1, EMSY, NKAIN2, TMLHE, WDR13, EIF2B5, DEK, ZFTA, SMIM15, STRIP2, ACTN1, RALY, SHF, MLLT3, UTRN, BPIFA2, SRPK2, YPEL1, PTPRA, COPA, ERFE, GNAI3, ACSM5, STMN3, CXXC4, RNF130, B2M, USP33, TMED2, DAB1, ALDOC, LDHB, NT5DC2, DTD1, SLC25A4, HSPB8, RAB14, ETFDH, SEPTIN8, LAMC1, PKMYT1, MRPS33, S100A4, AFAP1, GNG7, NAP1L2, GPR161, UBE2QL1, RPL23, NETO2, GPR26, MAP6D1, LRRC8C, MAPRE2, FBN1, GIGYF1, IP6K1, AFAP1L2, DUSP10, DNM3, RAP1GDS1, RASL10A, GLUL, GNAZ, SHTN1, NUDT11, NSF, SMC1A, RBX1, ZCCHC12, NCS1, SELENOP, SGIP1, FAM50A, ARPC2, SLC22A10, UGT8, CREB3L1, TBC1D14, ARPP19, SOX10, TNFAIP8, RPS18, BRD3, LDB1, NFXL1, NSRP1, RPP25, ANKHD1, HIKESHI, CBR1, PLPBP, SH3GL3, IGSF8, CYFIP1, RAD23B, ARLN, EYA3, ASXL3, TMEM163, NEUROD6, ZNF365, H1-0, THTPA, RPS17, CSNK2A3, PPIB, CEP170, CPNE7, UHMK1, PCBP4, KSR2, CA11, TUSC3, CEND1, MOAP1, OST4, ANKIB1, KRT222, C3orf70, GAL3ST1, PFN2, ASAH1, HMGB1, RALA, SLC17A6, APLP1, WASF3, PAGR1, MACF1, ATP5PO, NAPG, FAM13B, STMN1, NDUFV1, TUBG2, MYO16, CERS6, SYNPO, CEP15, COPS7A, SYT6, GPCPD1, CADM1, NRXN1, BECN1, PCSK1, KDM4B, SIRT2, PLPPR1, ALG13, ATG16L1, RASGRP2, SH3GLB1, CBX4, LPAR1, MBNL2, SECISBP2L, RFPL4B, BLTP3B, NRG2, NBEA, TPPP, MAG, COMMD3, PCNX4, ILKAP, HECW1, MRPL54, FOXP1, PTP4A1, ARL10, CAMTA2, EGFL7, COL3A1, SEC11C, STIM1, CSPG5, KIAA0930, YPEL5, SFPQ, KMT5B, TIMP2, AIDA, NAA20, NDUFB2, PSAT1, DUSP3, RNF20, PHLDB1, PAAF1, CYC1, NXPH3, MAP4, CKAP5, CDC42, NUCLEOLIN, CTIF, ARIH2, DLGAP4, COPZ1, RPL11, TRPC1, GOT1, NKX3-1, PDXDC1, VDAC3, CBY1, SDC3, DLG2, TP53INP2, RIMKLB, SOX4, NRN1, CCDC13, NUDT4B, BPGM, SDHB, ADGRA1, ZBTB7A, UTP14C, KARS1, NR4A1, RTL6, ULK2, NCAN, ENDOG, FIS1, TMEM184B, TNPO2, OPALIN, RBM25, NMNAT2, ZNF445, GPR180, ZNF385A, ANK3, TXNDC17, SLC25A5, VMA22, COL11A1, CCDC88A, AFG3L2, SCN2A, GET1, ZDHHC15, RPL8, SRSF9, GPAM, FDFT1, NONO, ENPP2, RPL17, SGCB, RPL30, UNC79, EGR1, ZER1, DPYSL4, SMCO3, ZNF488, PATZ1, RABGGTB, ETHE1, CAMK2D, NEK4, MCTS1, RHEB, OPTC, ZNF484, ELAVL3, ICAM1, PRKCB, ATN1, EFEMP2, DPYSL2, ENOPH1, TPPP2, ATP2C1, SERINC5, CLDND1, E2F3, SLC16A14, MAPK8IP1, PREB, WASF1, MEF2C, PURA, SPPL3, CORT, NSD3, ARPC5, PSD2, ISLR2, TEX264, ATP1B1, SATB2, RASD1, CCK, APPL1, ACVR2A, NCOR2, RMND5A, KIF5B, GNG2, TOP6BL, PNCK, NRGN, FLI1, CDK8, PKIA, CLIP2, PPM1G, TASOR, NCOR1, LCMT1, FN1, PODXL2, MBD3, AFF4, TMEM178A, WTAP, GRAMD4, EIF4G1, CNTN2, AKAP11, CRIP2, STUM, KRTCAP2, SCP2, GOLGA7, MSI2, C11orf58, SLC25A3, PLPPR3, NUAK1, VTA1, PLK2, PIGO, SMPD4, TRIM28, ARL6IP1, MRPL10, SCHIP1, SLC25A23, NAP1L4, ZNF697, GNB1, NDUFA10, PCMT1, RAC1, OR2G6, XPOT, ARGLU1, C14orf132, ARHGAP1, SLC44A5, TOPBP1, RPL15, ALKBH5, LHX2, SEMA6A, COL9A2, DOK1, CHGA, EMC7, CBX6, CRMP1, S100A10, DBNDD2, CXADR, HP1BP3, NSMF, PLXNB3, NSG2, ZNF654, NAA10, LAMTOR4, TMEM231, WDR41, DTNA, HECW2, SLC24A2, TTPAL, AAK1, PHLDA1, ZNF625, NUP62, KCTD17, TLE7, TBC1D13, PTPN6, CNTNAP1, KRT8, YIPF5, DDX39B, RUFY3, EIF3F, TBCC, MED13L, FADS1, FABP5, BZW2, H3-3B, RAB4A, DHCR24, PHF3, ARHGAP44, AZI2, PDPN, RPS19, SLC38A5, COX6C, CAPRIN1, TMTC3, IL4I1, PELI1, FGB, SSTR1, THUMPD2, MAGED2, PIP4K2A, DNAJA1, TOMM70, SNX14, C18orf63, KCNIP2, ASAP1, CSK, SOX8, STX16, LEPROTL1, CDH8, PIGK, SEMA4G, VSTM2L, SPRED2, SSBP2, ADRM1, NRSN1, CTBP2, PTGDS, RPLP0, GNG8, ENPP6, GLRA2, ARHGEF9, PC, NCOA1, SF3B1, CORO1C, PET100, NCBP1, PHF14, AMPH, PROKR2, SAP18, NDUFAB1, NIN, SCN2B, NUCB1, SERPINF1, PCDH9, PPDPF, GPR37, NAB2, LIMCH1, FXYD6, ANXA6, PDE1C, TMCO6, NUP93, HLA-E, PACSIN1, RAB1B, DHCR7, SLC1A3, CLCN3, ELL2, NPTXR, TMEM150C, WSB1, CPNE2, USP15, CHD3, SYS1, RTN1, H1-7, SLC8A2, RC3H2, AHNAK, PIK3R1, TMEM271, THRA, AAGAB, CADPS, SBF2, ATAT1, PDIA4, RBM6, WDR47, DNER, RUNDC3A, NUDT5, PURB, CLDN10, KIFBP, SMYD4, MAP1A, GATB, PCSK6, PARM1, TVP23A, NEDD4L, KLHDC8A, CDKN1A, NEO1, PFDN5, RPS12, CREM, KIRREL1, ZNF512, CILK1, RBM8A, SF3B2, SEMA4D, ARF4, EIF4EBP2, HCST, MED8, KBTBD6, ZSCAN18, NRCAM, APC, UBL3, SRCAP, TRIR, DUSP14, RPL35A, DIAPH2, PMP2, B3GAT1, TERF2IP, DGKZ, SLC3A2, DCX, AGFG1, GRIN3A, GSTZ1, LRFN1, RACK1, TUFM, CAMK2N1, NRBP2, FBXO3, ZEB2, TAS2R20, ROBO1, BACE2, ATP2B2, MEIS3, ID2, TMSB10, HEG1, MZT2B, NCAM1, SAT2, BEX4, ZMAT4, OVOL1, PRKAR2B, SF3B3, UCHL1, UBE2N, PLP1, CLK2, CAMK1, NICOL1, MRPL33, DPYSL3, QDPR, GLRX2, TRIQK, MPC1, COTL1, ATAD3A, PEA15, ROGDI, HMGCS1, VEZT, MXD4, FBXW11, MAGEF1, ANOS1, SLC25A1, SATB1, RICTOR, BSCL2, L1CAM, HNRNPUL1, PFN1, FABP7, PSIP1, NDRG2, COMMD7, ADAMTS4, MTIF2, ABCD3, HCN3, VAMP3, ENAH, NDUFC1, MT3, WNT7A, ARC, GEMIN7, FXYD7, CHN1, MYC, TCEAL1, RTN4, NGLY1, CDK4, NRIP2, NFAT5, ATP8A1, NOL4, TRIM2, CDH9, PHLPP1, WNT7B, GNAI2, CADM4, ATF3, JPT1, MAP4K4, TMEM121B, REEP1, OLFM1, SYNJ1, KCNAB2, BCKDHA, FASN, SLC44A1, TUBB4A, ARHGEF26, TAFA1, GSN, SEPTIN5, RPL13, DUSP7, GPR21, AQP3, BNIP3, KCNQ5, RAPGEF1, ADNP, AUTS2, RPLP2, SOX11, DNM2, GAP43, ASAP2, SMG1, MDN1, NCOA3, SMURF1, CAMKV, NRSN2, SLC1A2, H1-4, DYNLL2, BIN1, PMEL, GRHPR, ZC4H2, PRDM2, CCDC92, CABP1, MZT1, PNPLA6, GNL1, FARS2, CYP51A1
